Paper: PMC13537348
Gene lists read by software from the paper's tables and supplementary files (Rummagene). Names were converted to human gene symbols, whatever the organism studied; row order is not kept.

Column: mbc-37-br16-s002.xlsx-BFDR-01-Gene_Symbol
Genes (499): AAAS, AARS2, ABCC4, ABHD12, ABHD6, ACAA2, ACBD3, ACSL3, ACTBL2, ADAM10, ADAM15, ADAM17, ADAMTS1, ADPGK, AGRN, AHCYL1, AIP, ALDH3A2, ALG1, ALG2, ALG9, ANKLE2, ANO6, ANOS1, APBB2, APLP2, APMAP, APP, ARHGAP1, ARL6IP5, ASIC1, ASPH, ASTN1, ATF6, ATF6B, ATL1, ATL2, ATP6AP1, ATP6AP2, AUP1, B3GALNT2, B3GNT2, B4GAT1, BAG6, BET1, BNIP1, BPNT2, C1GALT1C1, C2CD2L, C6orf47, CACHD1, CACNA2D1, CACNA2D2, CADM1, CALR, CALU, CAMLG, CANX, CCDC134, CCDC47, CCPG1, CDC50A, CDCA3, CDH2, CDK5RAP3, CDKAL1, CEMIP2, CHCHD2, CHID1, CHPF, CHPF2, CHRNA5, CHST14, CHSY1, CISD2, CKAP4, CLCC1, CLGN, CLMN, CLPTM1, CLPTM1L, CLSTN1, CLU, CNNM3, CNPY2, CNPY3, CNPY4, CNTNAP1, COCH, COL14A1, COL18A1, COL2A1, COL4A2, COL6A1, COLGALT1, COPG1, CPD, CRELD1, CRTAP, CSGALNACT2, CTBP1, CTNNB1, CTSD, CYB5A, DCAKD, DCTN4, DDRGK1, DEGS1, DGCR2, DHRS3, DHRS7, DNAJB11, DNAJB12, DNAJC1, DNAJC10, DNAJC16, DNAJC3, DOCK6, ECE1, EDEM3, EFCAB14, EFNB2, EIF2AK3, EIF2B2, EMC1, EMC2, EMC3, EMC4, EMC7, ENDOD1, ENPP1, ENTPD6, EPHA2, ERAP1, ERAP2, ERLEC1, ERLIN1, ERN1, ERO1A, ERO1B, ERP29, ESYT1, EXT1, EXT2, EXTL3, FADS2, FAF2, FAM3C, FANCD2, FAT1, FBN2, FKBP10, FKBP11, FKBP14, FKBP7, FKBP9, FNDC3A, FNDC3B, FOXRED2, FRAS1, FREM2, FUCA2, GAA, GALNT1, GALNT2, GALNT3, GALNT7, GANAB, GBA1, GET4, GGH, GIPC1, GLA, GLB1, GLB1L2, GLCE, GLG1, GNL1, GNPTAB, GNS, GOLGA3, GOLM1, GOLM2, GOPC, GOSR1, GOSR2, GPAA1, GPAT3, GPAT4, GPHRB, GRAMD1A, GRAMD1B, GRAMD2B, GUSB, GXYLT1, HACL2, HEXA, HEXB, HLA-A, HLA-B, HLA-C, HLA-DQB1, HLA-E, HLA-F, HS2ST1, HSP90B1, HSPA13, HTATIP2, HYOU1, IGF2R, IKBIP, INF2, IPO8, IQGAP2, ITFG1, ITGA2, ITGA6, ITGAV, ITGB1, ITGB5, ITPR1, ITPR2, ITPR3, JPH1, KIAA0319L, LAMB1, LAMB2, LAMC1, LEMD2, LEMD3, LEPR, LGALS3BP, LIFR, LMAN1, LMAN2, LMAN2L, LMF2, LNPEP, LNPK, LRCH4, LRIG1, LRIG2, LRIG3, LRP6, LRPAP1, LRRC8A, LRRC8E, LSG1, LTAP1, LYSMD3, LZTS2, M6PR, MACO1, MAGT1, MAN1A2, MAN1B1, MAN2A1, MAN2B1, MANBA, MANF, MBTPS1, MCTP1, MCTP2, MESD, MET, MGAT2, MIA2, MIA3, MICAL2, MKS1, MOGS, MOSPD2, MRI1, NAGLU, NCLN, NCR3LG1, NCSTN, NDC1, NELL2, NENF, NETO2, NFE2L1, NFXL1, NGLY1, NID1, NID2, NOMO2, NPC1, NPTX1, NRCAM, NRP1, NUCB1, NUCB2, NUDT19, NUP210, OGFOD3, OS9, OSBP, OSBPL3, OSBPL8, P3H1, P3H2, P3H3, P3H4, P4HA1, P4HA2, P4HB, P4HTM, PAM, PARP16, PBXIP1, PCDH7, PCSK5, PCSK6, PCYOX1, PDE3B, PDIA3, PDIA4, PDIA5, PDZD8, PIGB, PIGG, PIGK, PIGO, PIGS, PIGT, PIK3R4, PKMYT1, PLD3, PLOD1, PLOD2, PLOD3, PLXNA1, PLXNA3, PLXNB2, PODXL2, POFUT1, POFUT2, POGLUT1, POGLUT2, POGLUT3, POMGNT2, POMT1, POMT2, PON2, POR, PPIB, PRKCSH, PSAP, PSMA8, PTGFRN, PTK7, PTPN1, PTPRF, PXDN, QSOX2, RAB11A, RAB29, RAB3GAP1, RAB3GAP2, RABL3, RCN1, RCN2, REEP2, REEP3, REEP4, RETREG1, RETREG2, RETREG3, RPN1, RSU1, RTN1, RTN3, SCAP, SCARB1, SCD, SCFD1, SDF2L1, SDF4, SEC22B, SEC61A2, SEC61B, SEC63, SEL1L, SELENOF, SELENON, SELENOT, SGCB, SGPL1, SGTA, SIL1, SIRT2, SLC12A2, SLC27A3, SLC30A6, SLC33A1, SLC3A2, SLC9A1, SLC9D1, SLIT2, SLMAP, SMOC1, SMPD4, SNAP47, SNX14, SNX19, SOAT1, SORL1, SORT1, SPCS2, SRPRB, STBD1, STIM2, STOM, STX10, STX12, STX18, STX5, STX6, STX7, STX8, SUCO, SULF2, SUMF2, SUN1, SUN2, TACC1, TAP1, TAPT1, TBL2, TEX2, TEX264, TFRC, TGFB1, TGFBR1, TM9SF2, TM9SF4, TMCC1, TMED2, TMED7-TICAM2, TMED8, TMED9, TMEM106B, TMEM106C, TMEM131, TMEM131L, TMEM161B, TMEM201, TMEM209, TMEM214, TMEM259, TMEM38B, TMEM39A, TMEM43, TMEM59, TMTC1, TMTC3, TMX2, TMX3, TOR1A, TOR1AIP1, TOR1AIP2, TOR1B, TOR3A, TRIM13, TRIM26, TTC13, TTC17, TTC4, TXNDC11, TXNDC16, TXNDC5, TYW1, UACA, UBE2J1, UBE4A, UBXN4, UBXN8, UGGT1, UGGT2, UGT8, USE1, USP19, USP33, UXS1, VANGL1, VAPA, VAPB, VEZT, VPS13A, VPS45, VRK2, VWA8, WDR1, XXYLT1, XYLT2, YIF1B, YKT6, ZC3HAV1
